Source: Rummagene, which extracts columns of genes from supplementary tables. Genes are given as human symbols even where the study used another organism, and not in the table's order.

Genes (8): MARF1, HAS2, ATP5F1E, MT-ATP6, POLG2, TNFAIP6, PTGS2, PTX3
Column: ijms-22-00168.nxml--Genes_Names
Caption: (Bio-Rad Laboratories) as follows: 5 μL SYBR Green mix + 2 μL primer mix (**Table 1**)  List of primer sequencesHAS2TNFAIP6PTGS2PTX3DNMT1AMARF1ATPase6ATP5F1EPOLG2GADPH

Paper: PMC7794829
